Paper: PMC12363384 (part 3 of 22)
Gene lists read by software from the paper's tables and supplementary files (Rummagene). Names were converted to human gene symbols, whatever the organism studied; row order is not kept.

Column: FSB2-39-e70951-s007.xlsx-DS3_12-Unnamed_1; FSB2-39-e70951-s007.xlsx-DS3_14-Unnamed_1
Genes (1323): AAR2, ABCA2, ABCA5, ABCC5, ABHD14B, ACD, ACOT7, ACOT8, ACOX1, ACTC1, ACTL6A, ACTR5, ACY1, ADA, ADAMTS7, ADARB1, ADAT1, ADGRA2, ADGRF1, ADIPOR2, ADK, ADM, ADM2, AFDN, AGPAT1, AHCYL1, AHSA1, AIDA, AK8, AKIRIN2, AKT1, AMN1, ANGEL2, ANKRD1, ANKRD13C, ANKRD13D, ANKRD28, ANKRD40, ANKRD44, ANKS6, ANO9, AP2A1, AP2B1, AP2M1, AP4B1, AP4E1, AP5B1, AP5M1, APAF1, APC, APEH, APEX2, APH1B, ARFIP2, ARHGAP1, ARHGAP17, ARHGAP42, ARHGEF2, ARK2C, ARL2, ARL8A, ARMC5, ARPC2, ARPC5, ARRB2, ARVCF, ASF1A, ASTE1, ATAD1, ATAD2B, ATE1, ATF5, ATF7IP2, ATL2, ATMIN, ATOSA, ATOX1, ATP5F1C, ATP5F1D, ATP5F1E, ATP5IF1, ATP6V0A2, ATXN10, ATXN7, ATXN7L1, ATXN7L3, B3GNT4, B4GALT4, BAG3, BAG6, BAIAP2, BAK1, BARD1, BAZ1B, BBS10, BCDIN3D, BCL2L12, BCLAF3, BFAR, BHLHA15, BHLHE40, BIN1, BLOC1S3, BLTP2, BLVRB, BMAL1, BMP6, BNIP1, BNIP3, BOK, BORCS5, BPTF, BRWD1, BTBD3, BTBD6, BTBD9, BTG3, BUD13, CACNA2D2, CACNG4, CACYBP, CAMSAP2, CAPRIN1, CARD19, CARM1, CARNMT1, CASC3, CASTOR1, CAT, CATSPERQ, CAV1, CBLL1, CCDC106, CCDC127, CCDC137, CCDC51, CCDC6, CCDC66, CCDC71L, CCDC77, CCDC97, CCNA2, CCNI, CCT2, CCT3, CCT4, CD226, CD44, CD48, CD59, CD81, CDC25C, CDC37, CDC42BPA, CDC73, CDK12, CDK2, CDK3, CDK5RAP1, CDKN1C, CDKN2D, CELF4, CEMIP2, CENPI, CENPL, CEP350, CEP57, CEP97, CERK, CERS2, CERS3, CFAP206, CFAP90, CGGBP1, CHAC1, CHCHD3, CHD8, CHID1, CHMP4B, CHMP4C, CHMP7, CHRAC1, CHTF8, CIB2, CISD2, CISH, CIST1, CIZ1, CKAP2L, CLBA1, CLCN2, CLDND1, CLK3, CLPTM1L, CLTA, CLTRN, CMAS, CMPK1, CMTM8, CNEP1R1, CNOT10, CNOT11, CNOT4, CNR2, COG8, COMT, COPB1, COPE, COPG1, COPS4, COPZ1, COQ10A, CORO1B, COX6B2, COX7A2L, CPAP, CPSF1, CPSF7, CRADD, CRCP, CREBBP, CRELD1, CRELD2, CRIP2, CRLF3, CS, CSDE1, CSF1, CSTF1, CSTF2T, CTCF, CTDP1, CTHRC1, CTIF, CTSA, CUL3, CUX1, CWF19L2, CYB5D1, CYB5R1, CYP1A1, CYP26B1, CYP2B6, CYRIB, CYSTM1, DAGLB, DAPK1, DAPP1, DAZAP1, DBR1, DCAF11, DCAF5, DCAF8, DCK, DCLRE1B, DCLRE1C, DDIAS, DDIT4, DDOST, DDT, DDX19B, DDX23, DDX52, DDX54, DENND6B, DERA, DESI2, DGCR8, DHDH, DHRS1, DHTKD1, DHX16, DIDO1, DISP1, DMXL2, DNAAF2, DNAJA1, DNAJB1, DNAJB5, DNAJC28, DNAJC30, DNAJC4, DNASE1L1, DOK1, DOLK, DOP1A, DSCC1, DUS3L, DUSP18, DUSP28, E2F6, EBPL, ECSIT, EEF1D, EEF1G, EEF2, EFNA3, EFNA4, EHBP1L1, EI24, EIF2A, EIF3A, EIF3D, EIF3H, EIF3I, EIF4A2, EIF4B, EIF4EBP1, ELL2, ELMOD2, ELOA, EMC3, EMG1, EML2, ENDOD1, ENO1, ENOPH1, ENTPD2, ENTPD3, ENTR1, ENTREP1, EP300, EPC1, EPC2, EPHA5, EPS8L1, ERCC4, ERCC6L, ERI2, ERLEC1, ERO1A, ERP29, ERRFI1, ESS2, ESYT3, ETV6, EXO5, EXOC1, EXOC6, EXOC8, EXOG, EXOSC2, EXOSC6, EZR, F8, FAAH, FAF2, FAM131B, FAM131C, FAM135A, FAM169A, FAM171A2, FAM193B, FAM217B, FAM43A, FAM53C, FAM8A1, FANCB, FANCM, FBH1, FBLN1, FBXL6, FBXO22, FBXO28, FBXO33, FBXO38, FEN1, FETUB, FGFR1OP2, FGGY, FIBIN, FIGN, FIZ1, FKBP10, FKBP11, FKBP14, FKBP1A, FKBP1B, FKBP4, FKBP7, FKBP8, FKBP9, FKBPL, FLT3LG, FMN1, FN1, FNDC4, FOS, FOXM1, FOXP4, FSTL3, FTH1, FTO, FTSJ3, FUCA2, FUT8, FUZ, FXN, FXR1, FXYD5, FZR1, G6PC3, GABBR1, GADD45B, GALE, GAPDH, GATM, GCC1, GCNT4, GDI2, GDPD3, GEMIN4, GEMIN8, GFOD1, GFPT1, GFUS, GGA2, GGACT, GGCX, GGPS1, GGT1, GIN1, GJB3, GLUD1, GLYR1, GMPPA, GMPR, GNAI2, GNB1, GNB2, GNG10, GNPNAT1, GNPTG, GOLGA1, GOLGA3, GOLGA7, GOLM2, GOLT1B, GORASP2, GOT2, GPAA1, GPCPD1, GPR108, GPR137B, GPR146, GPR180, GPR4, GRAMD1A, GRINA, GRSF1, GSN, GSTA4, GTF2E1, GTF2F1, GTF2IRD2, GTF3C2, GTF3C5, GTPBP6, GTPBP8, GXYLT1, H6PD, HAAO, HADH, HAPSTR1, HAUS4, HCFC1, HDHD2, HDLBP, HEATR6, HELB, HEXIM1, HEXIM2, HGS, HIF1A, HIP1R, HK2, HMG20B, HMMR, HNRNPDL, HNRNPH2, HOXA1, HOXA3, HPN, HPS4, HSD17B7, HSDL2, HSF1, HSP90AA1, HSP90AB1, HSP90B1, HSPA1L, HSPA8, HSPB1, HSPBAP1, HSPD1, HSPE1, HSPH1, HTR2A, IBA57, ICE1, ICE2, IFI35, IFITM10, IGF2, IGF2BP1, IGFBP7, IGSF5, IGSF8, IL20RB, IL2RG, ILF3, ILRUN, IMMP2L, IMPDH1, IMPDH2, ING1, ING5, INHBE, INTS12, INTS15, INTS5, INTS8, IP6K1, IPO13, IPO5, IPO8, IRF2BPL, IRF6, ITFG1, JAK2, JDP2, JMJD7, JUNB, KANSL1L, KARS1, KAT8, KBTBD8, KCNA4, KCTD1, KCTD13, KCTD2, KCTD5, KDELR1, KDELR2, KDELR3, KDM4A, KDM5A, KDM5C, KDM6A, KIAA0586, KIDINS220, KIF13A, KIF18A, KIF24, KIN, KLC3, KLF10, KLHL11, KLHL27, KMT2D, KMT5B, KRI1, KRT15, KRT18, KRT6A, KRT8, L3MBTL2, LAMB3, LAP3, LAPTM4A, LCMT2, LDAH, LDHB, LEMD3, LGMN, LIAS, LIG4, LIMS1, LIN9, LINS1, LMAN1, LMAN2, LMNA, LPCAT3, LRATD2, LRPPRC, LRR1, LRRC28, LRRC42, LRRC47, LRRC8E, LRRFIP2, LSM12, LUM, LY6E, LYSET, MACIR, MAD1L1, MAFF, MAGI3, MAGT1, MALT1, MAML1, MAP1A, MAP2K2, MAP3K6, MAP4, MAP4K2, MAPK3, MAPK8IP2, MAPRE3, MARCHF2, MARK4, MARS2, MARVELD1, MATCAP1, MATN3, MBD3, MBD4, MCCC1, MCOLN2, MCRIP1, MED13, MED13L, MED15, MED23, MED9, MEF2A, MERTK, METRNL, METTL15, MFSD6L, MGAT2, MGRN1, MIER3, MIF, MIS12, MKLN1, MKNK1, MLF1, MLH3, MMP11, MMP14, MNMIP1, MOCS3, MOGAT1, MON1B, MPC1, MPV17L2, MPZL3, MRPL3, MRPL37, MRPL45, MRPL49, MRPL50, MRPS15, MRPS35, MS4A8, MSANTD2, MSMP, MSX2, MT1A, MT1E, MT2A, MTA1, MTCP1, MTMR1, MTMR10, MTPAP, MTRR, MTX3, MUL1, MUS81, MVB12A, MXRA5, MYBPC3, MYD88, MYDGF, MYL3, MYNN, NAB2, NAIF1, NAMPT, NANOG, NCBP2AS2, NCF1, NCKAP5, NCOA2, NCOA5, NDE1, NDFIP2, NDOR1, NDUFAF1, NDUFB8, NEB, NECAP1, NECTIN3, NEFH, NEIL2, NEK9, NFATC2IP, NFE2L1, NFKB1, NGLY1, NHERF1, NINJ1, NIPAL3, NIPBL, NIPSNAP1, NIT2, NKAP, NME2, NME3, NOL11, NOTCH2, NPM1, NPR1, NPTN, NR1D1, NR4A1, NRBP2, NRDC, NRF1, NRM, NSD1, NSUN3, NT5DC2, NTNG1, NUCB1, NUCB2, NUDT17, NUDT9, NUP35, NUPR1, NXPE3, NXT1, OIP5, OLA1, OPA3, ORMDL3, OS9, OSBPL11, OSBPL2, OSBPL7, OSER1, OSTC, OTULIN, P3H3, P4HA1, P4HB, PABPC4, PAIP2, PANK1, PANK4, PAPOLA, PAPSS1, PARP16, PARVB, PBRM1, PCBP1, PCDH7, PCED1A, PCGF2, PCLO, PCNP, PDCL, PDE12, PDE2A, PDF, PDGFA, PDGFRA, PDIA3, PDIA4, PDIA5, PDIA6, PDRG1, PDS5B, PDXDC1, PDZRN3, PEBP1, PER1, PEX10, PEX12, PFKFB2, PFKP, PFN2, PGBD1, PGM1, PGM2, PHACTR4, PHB2, PHF13, PHF8, PHLDA3, PHRF1, PIGA, PIGC, PIGL, PIGS, PIGZ, PIK3R1, PIM1, PIM3, PITHD1, PITPNB, PITX1, PKD2, PKM, PKP3, PLAA, PLAGL2, PLCD1, PLCXD2, PLEKHA1, PLEKHA3, PLEKHA4, PLEKHF1, PLEKHG5, PLEKHH1, PLEKHH2, PLOD3, PLPP5, PLPP6, PMP22, PMVK, PNKD, PNN, PNPO, POC1A, POLA1, POLB, POLD2, POLR1D, POLR2C, POMGNT2, POU2F1, PPCS, PPIB, PPM1G, PPP1CC, PPP1R10, PPP1R15B, PPP1R3D, PPP2R1A, PPP4R3A, PPP6R3, PPWD1, PRAF2, PRDM11, PRDM2, PRELID1, PREP, PRKAB1, PRKCSH, PRKCZ, PROS1, PROSER1, PROSER3, PRPF38A, PRPH, PRR15, PRRG4, PRSS22, PSMB9, PSMD13, PSPH, PTDSS1, PTGES3, PTK2, PTMA, PTOV1, PTPRM, PUF60, PURB, PUS7L, PUSL1, PWWP2A, PYGB, QARS1, QTRT2, R3HDM4, RAB23, RAB24, RAB39B, RAB3A, RAB8B, RABAC1, RABGGTB, RACK1, RAD51, RALA, RALB, RALGDS, RANBP6, RAP2B, RASA1, RASAL2, RASSF7, RBFOX3, RBM23, RBM33, RBM4B, RBP4, RCN3, RCOR1, RDH10, RER1, RESF1, REV3L, REX1BD, RFC1, RFNG, RFT1, RFXAP, RHEB, RHOBTB2, RIDA, RINT1, RIOK1, RIOK3, RIOX1, RMI1, RND2, RNF111, RNF122, RNF126, RNF138, RNF144B, RNF168, RNF185, RNF215, RNF31, RNF4, RNF40, RNFT1, RNH1, RNMT, RNPEP, RNPS1, RO60, ROR1, RPH3AL, RPL10A, RPL29, RPL3, RPL4, RPN1, RPN2, RPP25, RPP40, RPRD1B, RPRD2, RPS18, RPS19BP1, RPS5, RPS6, RPS6KA4, RPS6KB2, RSRC2, RSRP1, RTN4R, RTRAF, RUNDC1, RUSC1, RWDD2B, S100A14, S100B, SACK1H, SAFB, SAFB2, SAG, SAMM50, SARAF, SCAF8, SCAMP5, SCAP, SCD, SDC4, SEC11C, SEC61A1, SEC61A2, SELENOM, SELENOP, SEMA6A, SEPTIN10, SEPTIN9, SERBP1, SERGEF, SERINC3, SERPINB6, SERPINE1, SERPINE3, SESN2, SETD1B, SETD4, SF1, SFPQ, SFRP1, SGK1, SGO1, SH3KBP1, SIL1, SIRT1, SLC10A3, SLC12A8, SLC1A4, SLC23A1, SLC25A1, SLC25A25, SLC25A44, SLC25A51, SLC25A6, SLC27A3, SLC2A3, SLC35H1, SLC38A1, SLC38A7, SLC39A5, SLC39A7, SLC39A8, SLC41A1, SLC43A1, SLC44A2, SLC44A4, SLC45A2, SLC45A4, SLC4A4, SLC61A1, SLC67A2, SLC6A9, SLF2, SMAD1, SMARCB1, SMIM1, SMIM3, SMOC2, SNAI1, SNAP47, SND1, SNN, SNRNP48, SNRPN, SNX11, SNX12, SNX15, SOCS2, SOCS4, SORBS2, SP1, SP8, SPARC, SPATA2, SPECC1L, SPG7, SPON1, SPRTN, SPRY1, SPTY2D1, SRP72, SRRD, SRSF11, SSH1, SSH2, SSR1, SSR3, SSRP1, ST13, ST3GAL3, ST3GAL4, ST6GAL1, STAG1, STAP2, STARD3, STARD3NL, STAT2, STC2, STIP1, STK3, STK38, STK4, STOML1, STT3A, STT3B, SUCLG2, SUGP1, SULT4A1, SUPT20H, SUPT3H, SUPT7L, SUSD3, SUV39H1, SUV39H2, SYNE1, SYNGR2, SYNM, SYPL1, SZT2, TACO1, TAF1D, TAF2, TAF8, TAF9B, TAGLN, TAL1, TANC1, TAPT1, TASOR, TAX1BP3, TBC1D12, TBC1D15, TBC1D25, TBC1D32, TBC1D4, TBC1D7, TBPL1, TBX1, TCF7, TDRD3, TECR, TEPSIN, TERT, TET2, TET3, TEX10, TFAM, TFCP2, TFG, TGM1, THAP2, THOC5, THUMPD1, TIAL1, TIGAR, TIGD2, TIGD3, TIGD5, TIRAP, TKT, TLCD1, TM9SF2, TMC6, TMED2, TMED7, TMEM127, TMEM128, TMEM134, TMEM135, TMEM14C, TMEM161B, TMEM168, TMEM182, TMEM183A, TMEM185B, TMEM259, TMEM265, TMEM45B, TMEM63A, TMEM63B, TMEM79, TMEM88, TMEM9, TMF1, TMOD1, TMTC3, TNFAIP3, TNFAIP8, TNFRSF11A, TNRC18, TNRC6A, TNRC6B, TOMM20, TOMM70, TOX3, TP53RK, TPD52, TPM2, TPPP3, TRABD, TRAF7, TRAIP, TRAM1, TRANK1, TRAP1, TRAPPC12, TREX1, TRIB2, TRIL, TRIM21, TRIM26, TRIM3, TRIM36, TRIM37, TRIM52, TRIP10, TRIR, TRMO, TRMT1, TROAP, TSC22D3, TSG101, TSPAN13, TSPYL1, TSSK2, TSTD2, TTC28, TTC4, TTC9, TTPAL, TUBB, TUBB2A, TUBB2B, TUBGCP4, TUFM, TULP4, TWIST1, TXLNA, UBAC1, UBALD2, UBB, UBE2O, UBFD1, UBIAD1, UBQLN1, UBR7, UBTD1, UBTF, UBXN2B, UCKL1, UGT1A6, UHRF2, UNC45B, UNC93B1, UPF3B, URAD, URI1, USO1, USP14, USP16, USP47, USP6NL, USP9X, UTP25, VAT1, VCPIP1, VDAC1, VDAC2, VDAC3, VEGFA, VHL, VIRMA, VKORC1, VMP1, VPS13D, VPS37C, VPS45, VPS4A, VPS50, VSTM4, WAPL, WDFY3, WDR5B, WDR81, WDR89, WNK1, WSB2, WWC1, XAB2, XKR8, XRCC2, YBX1, YIF1A, YIF1B, YIPF2, YTHDF2, ZBTB1, ZBTB18, ZBTB38, ZBTB40, ZC2HC1A, ZC3H18, ZC3H4, ZCCHC2, ZCCHC3, ZFAND1, ZFAND2A, ZFAND4, ZFP36L1, ZFP69, ZFTA, ZFX, ZFYVE16, ZFYVE21, ZHX1, ZKSCAN5, ZNF142, ZNF165, ZNF175, ZNF200, ZNF239, ZNF248, ZNF287, ZNF3, ZNF304, ZNF318, ZNF322, ZNF34, ZNF391, ZNF48, ZNF518A, ZNF582, ZNF638, ZNF644, ZNF654, ZNF75A, ZNF770, ZNF792, ZNF800, ZNF839, ZSCAN2, ZSCAN29, ZSWIM6, ZUP1, ZZZ3

Column: FSB2-39-e70951-s007.xlsx-DS3_14-Unnamed_4
Genes (959): AAR2, ABCA2, ACD, ACOT8, ACTC1, ACTL6A, ACTR5, ACY1, ADA, ADARB1, ADGRF1, ADM, ADM2, AHSA1, AIDA, AK8, AKT1, AMN1, ANKRD1, ANKRD13D, ANKRD28, ANKRD40, ANKRD44, ANKS6, AP2A1, AP2B1, AP2M1, AP4E1, AP5B1, AP5M1, APAF1, APC, APEH, ARFIP2, ARHGAP1, ARHGAP17, ARHGAP42, ARK2C, ARL2, ARL8A, ARMC5, ARPC5, ARRB2, ARVCF, ATAD1, ATAD2B, ATE1, ATF5, ATF7IP2, ATL2, ATOX1, ATP5F1C, ATP5F1D, ATP5F1E, ATP5IF1, ATP6V0A2, ATXN7, ATXN7L3, B3GNT4, B4GALT4, BAG3, BAIAP2, BARD1, BAZ1B, BBS10, BCLAF3, BHLHA15, BHLHE40, BLOC1S3, BLTP2, BLVRB, BMAL1, BMP6, BNIP1, BNIP3, BOK, BPTF, BRWD1, BTBD3, BTBD6, BTBD9, BTG3, BUD13, CACNA2D2, CAMSAP2, CARD19, CARM1, CARNMT1, CASC3, CASTOR1, CATSPERQ, CAV1, CBLL1, CCDC106, CCDC137, CCDC66, CCDC71L, CCDC77, CCDC97, CCNI, CCT4, CD226, CD44, CD48, CDC25C, CDC42BPA, CDC73, CDK12, CDK2, CDK3, CDK5RAP1, CDKN2D, CELF4, CEMIP2, CEP350, CEP57, CEP97, CERK, CERS3, CFAP206, CFAP90, CHAC1, CHCHD3, CHD8, CHMP4B, CHMP4C, CHMP7, CISD2, CISH, CIST1, CIZ1, CKAP2L, CLBA1, CLDND1, CLK3, CLTA, CLTRN, CMAS, CMPK1, CMTM8, CNEP1R1, CNOT10, CNOT11, CNR2, COMT, COPE, COPS4, COQ10A, CORO1B, COX6B2, COX7A2L, CPSF7, CRCP, CREBBP, CRELD1, CRELD2, CRIP2, CSDE1, CTCF, CTDP1, CTIF, CTSA, CUX1, CYB5D1, CYP1A1, CYP26B1, CYP2B6, CYRIB, DAGLB, DAPK1, DAZAP1, DBR1, DCAF11, DCAF8, DCK, DCLRE1B, DCLRE1C, DDIAS, DDIT4, DDOST, DDT, DDX19B, DDX23, DDX52, DDX54, DENND6B, DESI2, DGCR8, DHDH, DHRS1, DHTKD1, DIDO1, DISP1, DNAJB1, DNAJB5, DNAJC28, DNAJC30, DNAJC4, DNASE1L1, DOLK, DOP1A, DSCC1, DUS3L, DUSP18, DUSP28, E2F6, EBPL, ECSIT, EEF1D, EEF1G, EEF2, EFNA3, EFNA4, EHBP1L1, EI24, EIF2A, EIF3D, EIF3H, EIF3I, EIF4A2, EIF4B, EIF4EBP1, ELL2, ELOA, EMC3, EMG1, EML2, ENDOD1, ENO1, ENOPH1, ENTPD2, ENTR1, EP300, EPC1, EPC2, EPS8L1, ERCC4, ERCC6L, ERLEC1, ERO1A, ERP29, ERRFI1, ESS2, ESYT3, ETV6, EXOC1, EXOC6, EXOC8, EXOG, EXOSC6, EZR, F8, FAM131C, FAM135A, FAM169A, FAM171A2, FAM217B, FAM53C, FAM8A1, FANCB, FANCM, FBH1, FBXL6, FBXO28, FBXO33, FBXO38, FEN1, FETUB, FIBIN, FIGN, FIZ1, FKBP10, FKBP11, FKBP14, FKBP1A, FKBP1B, FKBP4, FKBP7, FKBP8, FLT3LG, FMN1, FNDC4, FOXM1, FSTL3, FTH1, FTO, FTSJ3, FUCA2, FUZ, FXN, FXR1, FXYD5, GABBR1, GADD45B, GAPDH, GCC1, GCNT4, GDI2, GDPD3, GEMIN4, GFPT1, GFUS, GGA2, GGACT, GIN1, GJB3, GLUD1, GLYR1, GMPR, GNB2, GNG10, GNPNAT1, GNPTG, GOLGA1, GOLGA3, GOLT1B, GPCPD1, GPR108, GPR137B, GPR180, GPR4, GRAMD1A, GRINA, GRSF1, GTF2E1, GTF2F1, GTF2IRD2, GTF3C2, GTF3C5, GTPBP8, GXYLT1, H6PD, HADH, HAPSTR1, HAUS4, HCFC1, HDHD2, HEXIM1, HGS, HIF1A, HIP1R, HK2, HMG20B, HNRNPDL, HOXA1, HOXA3, HPN, HSD17B7, HSDL2, HSF1, HSP90AB1, HSP90B1, HSPA1L, HSPA8, HSPB1, HSPD1, HSPE1, HSPH1, HTR2A, IBA57, ICE1, ICE2, IFI35, IGF2, IGSF5, IGSF8, ILRUN, IMMP2L, IMPDH2, ING1, INHBE, INTS12, INTS15, IPO13, IPO5, IPO8, IRF2BPL, JAK2, JDP2, JMJD7, JUNB, KANSL1L, KARS1, KAT8, KBTBD8, KCTD1, KCTD13, KCTD2, KCTD5, KDELR1, KDELR2, KDELR3, KDM4A, KDM5A, KDM5C, KDM6A, KIAA0586, KIDINS220, KIF13A, KIF18A, KIF24, KIN, KLC3, KLHL11, KMT2D, KMT5B, KRI1, KRT18, KRT6A, KRT8, L3MBTL2, LAMB3, LAPTM4A, LCMT2, LDAH, LDHB, LEMD3, LGMN, LIAS, LIMS1, LIN9, LMAN1, LMAN2, LPCAT3, LRATD2, LRPPRC, LRR1, LRRC28, LRRC42, LRRC47, LRRC8E, LRRFIP2, LSM12, LUM, MAFF, MAGI3, MAGT1, MALT1, MAML1, MAP2K2, MAP3K6, MAP4, MAP4K2, MAPK3, MAPRE3, MARCHF2, MARK4, MARVELD1, MBD3, MBD4, MCOLN2, MCRIP1, MED13, MED13L, MED15, MED23, MED9, MEF2A, MERTK, METRNL, METTL15, MGAT2, MIER3, MIF, MKLN1, MKNK1, MLF1, MMP11, MNMIP1, MOCS3, MON1B, MPV17L2, MPZL3, MRPL3, MRPL37, MRPL45, MRPL49, MRPL50, MRPS15, MRPS35, MSANTD2, MSX2, MT1A, MT1E, MT2A, MTA1, MTMR1, MTMR10, MTPAP, MTRR, MTX3, MUL1, MVB12A, MXRA5, MYD88, MYDGF, MYNN, NAMPT, NCF1, NCKAP5, NCOA2, NCOA5, NDFIP2, NDOR1, NDUFB8, NEB, NECAP1, NECTIN3, NEFH, NEK9, NFATC2IP, NFE2L1, NFKB1, NGLY1, NINJ1, NIPAL3, NIPBL, NIPSNAP1, NIT2, NME2, NME3, NOL11, NOTCH2, NPM1, NPR1, NPTN, NR4A1, NRF1, NRM, NSD1, NT5DC2, NUCB1, NUCB2, NUDT17, NUP35, NUPR1, NXPE3, NXT1, OLA1, OPA3, OSBPL11, OSBPL2, OSBPL7, OSER1, OSTC, OTULIN, P3H3, P4HA1, P4HB, PABPC4, PAIP2, PANK1, PAPSS1, PARP16, PBRM1, PCDH7, PCED1A, PCGF2, PCLO, PDCL, PDE12, PDE2A, PDGFA, PDIA3, PDIA4, PDIA5, PDIA6, PDS5B, PDZRN3, PEBP1, PER1, PEX10, PFKFB2, PFKP, PFN2, PGM1, PGM2, PHB2, PHF8, PHLDA3, PHRF1, PIGA, PIGC, PIGL, PIK3R1, PIM1, PITPNB, PKD2, PLAA, PLAGL2, PLCD1, PLCXD2, PLEKHA1, PLEKHA4, PLEKHF1, PLEKHG5, PLEKHH1, PLEKHH2, PLOD3, PLPP5, PLPP6, PMP22, POC1A, POLA1, POLB, POLD2, POLR1D, POLR2C, POMGNT2, POU2F1, PPIB, PPM1G, PPP1CC, PPP1R10, PPP1R15B, PPP2R1A, PPP4R3A, PPP6R3, PPWD1, PRAF2, PRDM11, PRDM2, PRELID1, PREP, PRKAB1, PRKCSH, PRKCZ, PROS1, PROSER1, PRR15, PRRG4, PRSS22, PSMD13, PSPH, PTDSS1, PTMA, PTPRM, PUF60, PURB, PUS7L, PUSL1, PWWP2A, PYGB, QARS1, R3HDM4, RAB24, RAB3A, RAB8B, RABAC1, RABGGTB, RACK1, RAD51, RALA, RALB, RANBP6, RAP2B, RASA1, RASAL2, RBFOX3, RBM23, RBM33, RBM4B, RCN3, RCOR1, RDH10, RER1, RESF1, REV3L, REX1BD, RFC1, RFNG, RHEB, RHOBTB2, RIDA, RINT1, RIOK1, RIOK3, RNF111, RNF122, RNF126, RNF138, RNF144B, RNF185, RNF215, RNF31, RNF4, RNF40, RNH1, RNPEP, RNPS1, RO60, ROR1, RPH3AL, RPL10A, RPL29, RPL3, RPL4, RPN1, RPN2, RPP40, RPRD1B, RPRD2, RPS18, RPS5, RPS6, RPS6KA4, RPS6KB2, RSRC2, RTN4R, RTRAF, S100A14, S100B, SACK1H, SAFB, SAFB2, SAG, SAMM50, SARAF, SCAF8, SDC4, SEC11C, SEC61A1, SEC61A2, SELENOM, SEMA6A, SEPTIN10, SEPTIN9, SERBP1, SERGEF, SERINC3, SERPINB6, SERPINE1, SESN2, SETD1B, SETD4, SFPQ, SGK1, SIL1, SIRT1, SLC10A3, SLC12A8, SLC1A4, SLC23A1, SLC25A44, SLC25A6, SLC27A3, SLC2A3, SLC35H1, SLC38A1, SLC38A7, SLC41A1, SLC44A4, SLC45A2, SLC61A1, SLC67A2, SLC6A9, SMAD1, SMARCB1, SMIM1, SMIM3, SNAI1, SND1, SNN, SNRNP48, SNRPN, SNX11, SNX12, SNX15, SOCS2, SOCS4, SP1, SPATA2, SPECC1L, SPG7, SPRTN, SPRY1, SPTY2D1, SRP72, SRRD, SSR1, SSR3, SSRP1, ST13, ST3GAL3, ST3GAL4, ST6GAL1, STAG1, STARD3, STARD3NL, STAT2, STOML1, STT3A, SUCLG2, SULT4A1, SUPT3H, SYNE1, SYPL1, SZT2, TACO1, TAF1D, TAF2, TAF8, TAF9B, TANC1, TAPT1, TASOR, TAX1BP3, TBC1D12, TBC1D15, TBC1D32, TBC1D7, TBX1, TCF7, TDRD3, TECR, TEPSIN, TET2, TET3, TEX10, TFAM, TFCP2, THAP2, THOC5, THUMPD1, TIAL1, TIGAR, TIGD5, TIRAP, TKT, TMC6, TMED2, TMED7, TMEM127, TMEM134, TMEM135, TMEM168, TMEM183A, TMEM185B, TMEM259, TMEM265, TMEM45B, TMEM63B, TMEM79, TMEM88, TMEM9, TMF1, TMTC3, TNFAIP3, TNFAIP8, TNRC18, TNRC6A, TNRC6B, TOMM20, TOMM70, TPM2, TPPP3, TRABD, TRAIP, TRANK1, TRAP1, TRAPPC12, TREX1, TRIB2, TRIL, TRIM21, TRIM26, TRIM3, TRIM36, TRIM37, TRIM52, TRIP10, TRIR, TRMO, TRMT1, TSG101, TSPAN13, TSSK2, TSTD2, TTC4, TTPAL, TUBB, TUBGCP4, TUFM, TULP4, TWIST1, TXLNA, UBAC1, UBB, UBE2O, UBIAD1, UBR7, UBXN2B, UCKL1, UGT1A6, UNC93B1, URAD, URI1, USP47, USP6NL, USP9X, UTP25, VCPIP1, VDAC2, VDAC3, VEGFA, VHL, VIRMA, VKORC1, VMP1, VPS13D, VPS37C, VPS45, VPS50, VSTM4, WAPL, WDFY3, WDR81, WDR89, WNK1, WSB2, WWC1, XAB2, XKR8, YBX1, YIF1A, YIF1B, YIPF2, YTHDF2, ZBTB1, ZBTB38, ZBTB40, ZC2HC1A, ZC3H18, ZC3H4, ZCCHC2, ZFAND1, ZFAND2A, ZFAND4, ZFP36L1, ZFTA, ZFX, ZFYVE16, ZFYVE21, ZNF142, ZNF248, ZNF287, ZNF318, ZNF322, ZNF48, ZNF518A, ZNF638, ZNF644, ZNF654, ZNF770, ZNF800, ZSCAN2, ZSCAN29, ZUP1, ZZZ3

Column: FSB2-39-e70951-s007.xlsx-DS3_14-Unnamed_5
Genes (364): ABCA5, ABCC5, ABHD14B, ACOT7, ACOX1, ADAMTS7, ADAT1, ADGRA2, ADIPOR2, ADK, AFDN, AGPAT1, AHCYL1, AKIRIN2, ANGEL2, ANKRD13C, ANO9, AP4B1, APEX2, APH1B, ARHGEF2, ARPC2, ASF1A, ASTE1, ATMIN, ATOSA, ATXN10, ATXN7L1, BAG6, BAK1, BCDIN3D, BCL2L12, BFAR, BIN1, BORCS5, CACNG4, CACYBP, CAPRIN1, CAT, CCDC127, CCDC51, CCDC6, CCNA2, CCT2, CCT3, CD59, CD81, CDC37, CDKN1C, CENPI, CENPL, CERS2, CGGBP1, CHID1, CHRAC1, CHTF8, CIB2, CLCN2, CLPTM1L, CNOT4, COG8, COPB1, COPG1, COPZ1, CPAP, CPSF1, CRADD, CRLF3, CS, CSF1, CSTF1, CSTF2T, CTHRC1, CUL3, CWF19L2, CYB5R1, CYSTM1, DAPP1, DCAF5, DERA, DHX16, DMXL2, DNAAF2, DNAJA1, DOK1, EIF3A, ELMOD2, ENTPD3, ENTREP1, EPHA5, ERI2, EXO5, EXOSC2, FAAH, FAF2, FAM131B, FAM193B, FAM43A, FBLN1, FBXO22, FGFR1OP2, FGGY, FKBP9, FKBPL, FN1, FOS, FOXP4, FUT8, FZR1, G6PC3, GALE, GATM, GEMIN8, GFOD1, GGCX, GGPS1, GGT1, GMPPA, GNAI2, GNB1, GOLGA7, GOLM2, GORASP2, GOT2, GPAA1, GPR146, GSN, GSTA4, GTPBP6, HAAO, HDLBP, HEATR6, HELB, HEXIM2, HMMR, HNRNPH2, HPS4, HSP90AA1, HSPBAP1, IFITM10, IGF2BP1, IGFBP7, IL20RB, IL2RG, ILF3, IMPDH1, ING5, INTS5, INTS8, IP6K1, IRF6, ITFG1, KCNA4, KLF10, KLHL27, KRT15, LAP3, LIG4, LINS1, LMNA, LY6E, LYSET, MACIR, MAD1L1, MAP1A, MAPK8IP2, MARS2, MATCAP1, MATN3, MCCC1, MFSD6L, MGRN1, MIS12, MLH3, MMP14, MOGAT1, MPC1, MS4A8, MSMP, MTCP1, MUS81, MYBPC3, MYL3, NAB2, NAIF1, NANOG, NCBP2AS2, NDE1, NDUFAF1, NEIL2, NHERF1, NKAP, NR1D1, NRBP2, NRDC, NSUN3, NTNG1, NUDT9, OIP5, ORMDL3, OS9, PANK4, PAPOLA, PARVB, PCBP1, PCNP, PDF, PDGFRA, PDRG1, PDXDC1, PEX12, PGBD1, PHACTR4, PHF13, PIGS, PIGZ, PIM3, PITHD1, PITX1, PKM, PKP3, PLEKHA3, PMVK, PNKD, PNN, PNPO, PPCS, PPP1R3D, PROSER3, PRPF38A, PRPH, PSMB9, PTGES3, PTK2, PTOV1, QTRT2, RAB23, RAB39B, RALGDS, RASSF7, RBP4, RFT1, RFXAP, RIOX1, RMI1, RND2, RNF168, RNFT1, RNMT, RPP25, RPS19BP1, RSRP1, RUNDC1, RUSC1, RWDD2B, SCAMP5, SCAP, SCD, SELENOP, SERPINE3, SF1, SFRP1, SGO1, SH3KBP1, SLC25A1, SLC25A25, SLC25A51, SLC39A5, SLC39A7, SLC39A8, SLC43A1, SLC44A2, SLC45A4, SLC4A4, SLF2, SMOC2, SNAP47, SORBS2, SP8, SPARC, SPON1, SRSF11, SSH1, SSH2, STAP2, STC2, STIP1, STK3, STK38, STK4, STT3B, SUGP1, SUPT20H, SUPT7L, SUSD3, SUV39H1, SUV39H2, SYNGR2, SYNM, TAGLN, TAL1, TBC1D25, TBC1D4, TBPL1, TERT, TFG, TGM1, TIGD2, TIGD3, TLCD1, TM9SF2, TMEM128, TMEM14C, TMEM161B, TMEM182, TMEM63A, TMOD1, TNFRSF11A, TOX3, TP53RK, TPD52, TRAF7, TRAM1, TROAP, TSC22D3, TSPYL1, TTC28, TTC9, TUBB2A, TUBB2B, UBALD2, UBFD1, UBQLN1, UBTD1, UBTF, UHRF2, UNC45B, UPF3B, USO1, USP14, USP16, VAT1, VDAC1, VPS4A, WDR5B, XRCC2, ZBTB18, ZCCHC3, ZFP69, ZHX1, ZKSCAN5, ZNF165, ZNF175, ZNF200, ZNF239, ZNF3, ZNF304, ZNF34, ZNF391, ZNF582, ZNF75A, ZNF792, ZNF839, ZSWIM6

Column: FSB2-39-e70951-s005.xlsx-DS4_1-Unnamed_2
Genes (1256): A1BG, A2M, AAK1, AAMDC, AARS1, ABAT, ABCB9, ABHD11, ABHD14B, ABI3BP, ACAA2, ACAN, ACAT2, ACE2, ACHE, ACLY, ACO1, ACO2, ACP1, ACSS1, ACTA2, ACTN1, ACTN4, ACTR1A, ACY1, ADAM12, ADAMDEC1, ADAMTS1, ADAMTS13, ADAMTSL4, ADGRE5, ADGRF5, ADGRL4, ADH5, ADK, ADPRH, ADSL, AFM, AFP, AGL, AGRN, AHCY, AHI1, AHNAK, AHSA1, AIFM1, AKAP12, AKAP8L, AKR1A1, AKR1B1, AKR1B10, ALAD, ALB, ALCAM, ALDH18A1, ALDH1A1, ALDH1A3, ALDH1L1, ALDH2, ALDH3A2, ALDH5A1, ALDH7A1, ALDH9A1, ALDOA, ALDOB, ALDOC, ALPL, AMBP, AMDHD2, AMH, AMPH, AMY2A, ANGPTL3, ANGPTL6, ANK3, ANP32B, ANXA11, ANXA3, ANXA5, ANXA6, ANXA8, AOC3, AP1B1, AP1G1, AP1S1, AP2A2, AP2B1, AP3B1, APCS, APEH, APMAP, APOA1, APOA2, APOA4, APOB, APOC3, APOD, APOE, APOH, APOM, APP, APPL2, APRT, ARF3, ARF4, ARG1, ARHGAP45, ARHGDIA, ARHGEF1, ARHGEF12, ARL2, ARPC1B, ARPC2, ARPC3, ARPC4, ARPIN, ARRB1, ARSA, AS3MT, ASAH1, ASL, ASPM, ASRGL1, ASS1, ATG5, ATOX1, ATP1A1, ATP5F1B, ATP5PF, ATP6V1A, ATXN2L, AXL, AZGP1, BAG3, BBS9, BCAM, BCAT1, BCLAF1, BHMT, BLMH, BLVRA, BMP1, BPHL, BPNT1, BRI3BP, BTD, BZW1, C1QA, C1QB, C1QC, C1R, C2, C3, C4A, C4BPA, C5, C6, C7, C8A, C8B, C9, CA2, CA8, CACNA2D1, CADM1, CALD1, CAND1, CAP1, CAP2, CAPN1, CAPN2, CAPNS1, CAPS, CAPZA1, CAPZA2, CARMIL1, CAT, CAVIN1, CBLN4, CCAR2, CCDC171, CCDC6, CCL14, CCT3, CCT4, CCT5, CCT8, CD14, CD177, CD276, CD2AP, CD34, CD44, CD55, CD58, CD59, CD5L, CD9, CD93, CD99, CDC37, CDC42, CDH1, CDH11, CDH13, CDH17, CDH19, CDH2, CDH5, CDH6, CEACAM1, CENPV, CFD, CFH, CFI, CFL1, CFP, CGREF1, CHIA, CHL1, CHORDC1, CHST3, CILP2, CKAP4, CKB, CLEC11A, CLEC3B, CLIC1, CLIC4, CLIC6, CLTB, CLTC, CLU, CMAS, CNDP2, CNN1, CNN2, CNP, CNPY2, CNPY4, CNTF, CNTN1, COA6, COL11A1, COL11A2, COL12A1, COL14A1, COL18A1, COL1A1, COL1A2, COL21A1, COL2A1, COL3A1, COL5A1, COL6A1, COL6A2, COL6A3, COLEC10, COLEC11, COMP, COMT, COPA, CORO1B, CORO1C, COTL1, COXFA4, CP, CPB2, CPN1, CPN2, CPNE1, CPQ, CPT2, CPXM1, CRABP1, CREBBP, CREG1, CRIPT, CRK, CRTC1, CRYZ, CS, CSF1R, CSPG4, CSRP1, CST3, CST6, CSTF2, CTBP1, CTNNA1, CTNNB1, CTNNBL1, CTNND1, CTPS2, CTR9, CTSB, CTSC, CTSD, CTSS, CTSZ, CUL2, CUL3, CUL5, CUTC, CXADR, CYB5B, CYB5R3, CYBB, CYP27A1, CYP39A1, CZIB, DAG1, DBI, DCHS1, DCN, DCPH1, DCPS, DCTN1, DCTN3, DDAH1, DDAH2, DDB1, DDX1, DDX17, DDX21, DDX31, DDX3X, DDX41, DDX42, DEK, DES, DFFA, DHX15, DIAPH1, DKC1, DKK3, DLD, DMD, DNAH8, DNAJB1, DNAJC11, DNAJC7, DNAJC9, DNMT3A, DPCD, DPP3, DPYD, DPYS, DPYSL3, DR1, DSC2, DSG1, DSG2, DSP, DSTN, DYNC1H1, DYNC1LI1, DYNLL2, ECI2, EEA1, EEF1B2, EEF1D, EEF1G, EEF2, EFEMP1, EFEMP2, EFNB2, EGFLAM, EGFR, EHD1, EHD2, EIF2A, EIF2AK2, EIF2S2, EIF2S3, EIF4A1, EIF4A2, EIF4G1, EIF5, EIF5A, EIF5B, EIPR1, ELOA, EMILIN3, EML2, ENAH, ENO1, ENO2, ENOSF1, ENPP1, ENPP2, ENPP6, EPB41L2, EPB41L3, EPHX2, EPPK1, EPRS1, EPS15L1, ERAP1, ERC1, ESD, ESYT2, ETF1, EXOC7, F11, F11R, F12, F13A1, F13B, F2, F5, F7, F9, FABP1, FABP3, FABP5, FAHD2B, FAM114A1, FAM151B, FAM20C, FAP, FARSB, FASN, FAT1, FBLN1, FBLN2, FBLN5, FBN1, FDFT1, FDPS, FERMT2, FETUB, FGA, FGB, FGD1, FGD5, FGFR1, FGG, FGL2, FHL1, FKBP3, FKBP4, FKBP5, FKBP9, FLNA, FLNB, FLNC, FLT4, FMOD, FN1, FNBP1, FNDC1, FRY, FSCN1, FST, FSTL1, FTH1, FTO, FUBP1, FUCA1, FXR1, FYCO1, G6PD, GAA, GAK, GALK1, GALM, GALT, GAMT, GANAB, GARIN1B, GART, GBP1, GC, GCLC, GDI2, GEN1, GFER, GFPT1, GFRA2, GGCT, GGH, GLG1, GLIPR2, GLO1, GLOD4, GLUD1, GM2A, GMFB, GMPPA, GNAI2, GNAQ, GNB2, GNG11, GNPDA1, GNPTG, GNS, GOLGA5, GOLGB1, GOLM1, GOLM2, GORAB, GOT1, GP1BA, GP2, GPI, GPLD1, GPS1, GPT2, GPX3, GPX7, GRN, GSKIP, GSN, GSR, GSS, GSTA1, GSTA2, GSTM3, GSTT1, GTPBP4, H2BC21, HAAO, HABP2, HADH, HAGH, HBB, HDGF, HDGFL2, HDHD2, HEXA, HEXIM1, HGFAC, HIBADH, HK1, HM13, HMCN1, HMGCS1, HMOX2, HNRNPA1, HNRNPA2B1, HNRNPA3, HNRNPAB, HNRNPC, HNRNPD, HNRNPH1, HNRNPL, HNRNPM, HNRNPR, HNRNPU, HNRNPUL1, HNRNPUL2, HP, HP1BP3, HPD, HPX, HRG, HSD17B1, HSPA4, HSPA4L, HSPA6, HSPA9, HSPB6, HSPD1, HSPE1, HSPG2, HSPH1, HYI, HYOU1, IAH1, ICAM1, ICOSLG, IDH2, IFIT3, IGDCC4, IGFBP1, IGFBP2, IGFBP3, IGFBP4, IGFBP6, IGFBP7, IGL, IK, IL6ST, ILF3, IMMT, ING5, IPO4, IPO5, IPO8, IQGAP1, IRF3, IRF6, IRGQ, ITGA2, ITGA6, ITGB1, ITGB4, ITIH1, ITIH2, ITIH3, ITIH4, ITPA, IWS1, JCHAIN, JUP, KARS1, KHDRBS1, KIF2A, KIT, KLKB1, KNG1, KPNA4, KPNB1, KRT1, KRT10, KRT14, KRT17, KRT18, KRT19, KRT2, KRT25, KRT3, KRT5, KRT6A, KRT7, KRT73, KRT74, KRT75, KTN1, LAMA2, LAMA4, LAMB1, LAMB2, LAMC1, LAMP1, LAMP2, LANCL1, LAP3, LASP1, LBP, LBR, LCAT, LCP1, LDHA, LDHB, LETM1, LGALS1, LGALS3, LGALS3BP, LGALSL, LHPP, LIMS1, LIPG, LLGL1, LMAN2, LMCD1, LMNA, LMNB1, LMNB2, LMOD1, LOX, LRG1, LRP1, LRP2, LRPAP1, LRPPRC, LRRC59, LRRFIP1, LSAMP, LSM14A, LSM4, LTA4H, LTBP1, LTBP4, LUC7L2, LUC7L3, LYAR, LYPLA2, LZIC, MACF1, MACROH2A1, MAN1A1, MAP1A, MAP1B, MAP4, MAPRE1, MASP1, MASP2, MAT2A, MATR3, MB, MBL2, MCAM, MDH1, MDH2, ME1, MECR, MEGF10, MELTF, METAP1, MFAP5, MFF, MGAM2, MGAT1, MGAT2, MME, MMP2, MMRN2, MOGS, MPI, MPP1, MPRIP, MRC2, MSH6, MSN, MSRA, MTA2, MTAP, MTDH, MTHFD1, MTPN, MVP, MYBBP1A, MYH10, MYH11, MYH14, MYH9, MYL6, MYL9, MYLK, MYO18B, MYO1C, MYOC, MYOF, NACA, NAGA, NAGLU, NANS, NAP1L4, NARS1, NASP, NBEA, NCAM1, NCOA7, NDRG2, NDUFA8, NDUFB7, NDUFS6, NDUFS8, NECTIN2, NEDD8, NEK9, NELL2, NEO1, NES, NFIC, NIBAN1, NIBAN2, NID1, NID2, NLRP1, NME2, NME3, NMRAL1, NONO, NOTCH1, NOTCH2, NOTCH3, NPC2, NPEPPS, NPM1, NQO1, NRCAM, NRP1, NRP2, NSDHL, NSUN2, NUCB1, NUDC, NUDCD2, NUDT15, NUDT5, NUMA1, NUP62, NUTF2, OAF, OGA, OGDH, OIT3, OLA1, OLFML3, OMD, OSMR, OXCT1, P4HB, PA2G4, PACSIN2, PAICS, PARK7, PARP1, PARVA, PARVB, PC, PCBD1, PCBP1, PCDH12, PCDH18, PCDHGC3, PCK2, PCMT1, PCNP, PCOLCE, PCP4, PCYOX1, PDCD6IP, PDE2A, PDGFRB, PDHB, PDLIM1, PDLIM3, PDLIM4, PDXDC1, PDXK, PDZD11, PEA15, PEBP4, PEPD, PFKL, PFKP, PFN1, PGAM1, PGD, PGGT1B, PGK1, PGLYRP2, PGM1, PGM2, PGM2L1, PGM3, PGM5, PGRMC1, PHB2, PHF5A, PHGDH, PI16, PIN4, PITPNA, PITRM1, PKM, PKP1, PLA2G7, PLBD2, PLCG1, PLEC, PLEK, PLG, PLIN3, PLIN4, PLS1, PLS3, PLTP, PLVAP, PLXDC2, PLXNB2, PMM2, PNN, POLR2C, PON1, POR, POSTN, PPARD, PPCS, PPFIA1, PPIA, PPIB, PPM1B, PPP1CA, PPP1R12A, PPP2CA, PPP2R1A, PPP2R2A, PPP5C, PRDX1, PRDX2, PRDX4, PRDX5, PREP, PRG4, PRKACA, PRKAR2A, PRKCSH, PROC, PRODH, PROS1, PRPF19, PRPF4, PRPF8, PRPS1L1, PRSS8, PSAP, PSAT1, PSMA1, PSMA2, PSMA3, PSMA4, PSMA5, PSMA6, PSMA7, PSMB1, PSMB2, PSMB3, PSMB4, PSMB5, PSMB6, PSMB7, PSMB8, PSMC4, PSMD5, PSMD7, PSMD9, PSME1, PSPC1, PTBP1, PTGDS, PTGES3, PTGFRN, PTGR1, PTGR2, PTK7, PTMA, PTMS, PTP4A2, PTPN11, PTPN23, PTPRD, PTPRF, PTPRK, PTPRS, PTPRU, PTX3, PURA, PURB, PUS3, PXDN, PYGB, PYGL, QDPR, QNG1, QPRT, RAB10, RAB11B, RAB1A, RAB1B, RAB34, RAB35, RAB5B, RAB7A, RABEP1, RABIF, RAD54L, RAI14, RAN, RANBP1, RANBP2, RANBP3, RAP1B, RBBP4, RBBP7, RBM15, RBMX, RBP4, RBPMS, RCC1, RCC2, RCN1, RCN2, RCN3, RDH13, RECK, RELN, RET, RGN, RGS10, RIDA, RNASET2, RNH1, ROBO1, ROBO4, ROCK2, RP2, RPL10A, RPL14, RPL18A, RPL21, RPL34, RPL36, RPL6, RPL8, RPL9, RPLP2, RPN1, RPS16, RPS17, RPS2, RPS28, RPS3A, RPS6, RPSA, RRBP1, RSF1, RSU1, RTCB, RUVBL1, S100A11, S100A13, S100A2, SAA4, SACS, SAFB, SAFB2, SAMM50, SAR1A, SART1, SBDS, SBSN, SCFD1, SCN2A, SCP2, SCRN1, SCUBE2, SCUBE3, SDC4, SEC16A, SEC22B, SEC23A, SEC23IP, SEC31A, SELENBP1, SELENOP, SEMA4B, SEMA5A, SEMA7A, SEPTIN11, SEPTIN7, SEPTIN9, SERPINA10, SERPINA11, SERPINA5, SERPINB1, SERPINB12, SERPINB5, SERPINB6, SERPIND1, SERPING1, SERPINH1, SESN3, SF3B1, SF3B2, SF3B3, SFPQ, SGTA, SH3BGRL3, SH3GL1, SH3PXD2B, SHBG, SKIC3, SLC25A24, SLC3A2, SMARCA5, SMARCC1, SMARCE1, SMC3, SMPD1, SMPDL3B, SMS, SMTN, SMU1, SMUG1, SND1, SNRNP200, SNRPD2, SNRPE, SNX12, SNX2, SNX5, SNX9, SOD1, SOD3, SORBS1, SORD, SPARC, SPARCL1, SPINK5, SPINT2, SPO11, SPP1, SPTAN1, SPTBN2, SRGN, SRP54, SRPRB, SRRM2, SRSF1, SSB, SSR3, ST13, STAM, STAMBP, STARD10, STAT1, STIP1, STK38L, STMN1, STOML2, STRAP, STRBP, STX7, STXBP2, SUB1, SUCLA2, SUGT1, SUMO3, SUSD1, SVIL, SWAP70, SYCE2, SYCP3, SYNC, SYNCRIP, SYNE1, SYNE2, SYNM, SYNPO2, TAGLN2, TALDO1, TARS3, TBCA, TBCC, TCEA1, TCERG1, TES, TF, TFG, TFRC, TG, TGFBR3, TGM2, THBS1, THBS2, THBS4, THNSL1, THRAP3, THUMPD1, THY1, THYN1, TIE1, TIMM13, TIMP1, TIMP2, TJP1, TKT, TLN1, TLN2, TMCC2, TMED2, TMEM132C, TMOD3, TMSB10, TNC, TNXB, TOMM40, TOPAZ1, TPD52, TPD52L2, TPI1, TPM1, TPM2, TPM4, TPMT, TPPP3, TPT1, TREML1, TRIM25, TRIM28, TRIOBP, TRIP10, TSG101, TSN, TSSK4, TST, TTC19, TTLL12, TUBB, TUBB1, TWF1, TWF2, TXN, TXNDC5, TXNRD1, UBA1, UBA3, UBA5, UBE2F, UBE2L3, UBE2N, UBE2V1, UBE2Z, UBTF, UGDH, UGP2, UGT1A1, UMPS, UNC119B, UQCRC1, USP14, USP15, USP21, USP35, USP5, UTRN, VAPA, VAPB, VARS1, VASN, VASP, VCAM1, VCL, VCP, VIM, VKORC1, VNN1, VPS11, VPS35, VTN, VWF, WBP11, WDFY1, WDR1, WDR5, WFDC2, WWP1, XPNPEP1, XPO1, XPO7, XRCC6, XYLB, YAP1, YKT6, YWHAB, YWHAE, YWHAG, YWHAZ, ZC3H15, ZRANB2, ZYX
